Paper: PMC11302838
Source: Rummagene, which extracts columns of genes from supplementary tables. Genes are given as human symbols even where the study used another organism, and not in the table's order.

Column: 12967_2024_Article_5546.nxml-Table_2-Cytokine
Genes (10): AQP1 CCR6 CNN1 CTSL CXCL5 CXCL6 LIF NRP1 OSM PROCR
